Source: Rummagene, which extracts columns of genes from supplementary tables. Genes are given as human symbols even where the study used another organism, and not in the table's order.

Genes (5): NT5E POU5F1 PTPRC SOX2 THY1
Column: v1.xml-Table_1-Expression

Genes (7): CD34 NANOG NT5E POU5F1 PTPRC SOX2 THY1
Column: v1.xml-Table_2-Gene

Paper: PMC13665202
